Paper: PMC12143656
Gene lists read by software from the paper's tables and supplementary files (Rummagene). Names were converted to human gene symbols, whatever the organism studied; row order is not kept.

Column: mmc1.docx-1-Abbreviations
Genes (26): LARS2 AARS2 RRM1 IRS4 ATP5MG CUL4A COX7C HIBCH INSR UQCR10 MCCC2 RBX1 POLG FARSB RPA3 ERBB2 MYC OGG1 AGXT SARDH AK3 GOT2 GADD45B GLDC PRKAB2 IRS2
